Paper: PMC8236063
Gene lists read by software from the paper's tables and supplementary files (Rummagene). Names were converted to human gene symbols, whatever the organism studied; row order is not kept.

Column: 41419_2021_Article_3941.nxml--Gene_name
Caption: MA, USA was used to reverse-transcribe the mRNAs. Maxima SYBR Green qRT-PCR Master Mix (**2**)  Primers used for qRT-PCR in mouseRSPO2Caspase3BAXBCL2PCNACDK1CCND1CYP19A1HSD17B1LGR4CTNNB1
Genes (10): CTNNB1, BCL2, HSD17B1, CYP19A1, CDK1, CCND1, RSPO2, LGR4, BAX, PCNA
